Paper: PMC12419346
Source: Rummagene, which extracts columns of genes from supplementary tables. Genes are given as human symbols even where the study used another organism, and not in the table's order.

Column: medi-104-e44234.nxml-Table_1-Gene
Genes (7): TNF IL23R ATG16L1 JAK2 IL10 NOD2 ETS2
